Gene lists read by software from the paper's tables and supplementary files (Rummagene). Names were converted to human gene symbols, whatever the organism studied; row order is not kept.

Genes (14): TAF1, TAF10, TAF11, TAF12, TAF13, TAF15, TAF2, TAF3, TAF4, TAF5, TAF6, TAF7, TAF8, TAF9
Column: prbm-6-075.nxml--Item
Caption: **Table 1**  Factor structure (principal axes with varimax rotation) and explained variance of the Spanish version of the Thought-Action Fusion Questionnaire in the patient group and the student groupFactor 1TAF1TAF2TAF3TAF4TAF5TAF6TAF7TAF8TAF9TAF10TAF11TAF12TAF13TAF14TAF15TAF16TAF17TAF18TAF19Explained varianceAccumulated variance

Paper: PMC3772748
